Gene lists read by software from the paper's tables and supplementary files (Rummagene). Names were converted to human gene symbols, whatever the organism studied; row order is not kept.

Genes (427): ABCB7, VHL, ZBTB24, SEC23B, RPL3L, NPM1, JAK3, PFKFB2, MMADHC, SBDS, EPAS1, ITGB3, STXBP2, TP53, SLC37A4, LAMB4, MAGT1, SLC25A38, PCCB, FLT3, FASLG, TINF2, NOP10, PFKFB3, EPB42, ISCA1, LYRM4, KDM6A, ALAS2, PGD, STIM1, HPS1, RPS19, DDX11, RAD50, BPGM, GATA2, ATM, DDX41, TNFRSF11A, SLC48A1, HPS4, SNRNP200, BMP6, CUBN, PRPF8, RPS15, RAG2, RPS24, ETV6, STX11, SLC19A2, RFXAP, MS4A1, NLRP2, CYCS, FANCC, GP1BB, TWSG1, RAD51, CBL, JARID2, PGK2, GLA, IFNG, BLOC1S6, RBM8A, FAS, PFKL, CUX1, CSF1R, RPL6, FANCL, IL1A, GPI, SLC11A2, WT1, POT1, AGA, CP, LMBRD1, SF1, CD46, XIAP, GPX1, PNP, LCN2, BLNK, GDF11, CALR, FANCI, RPL3, HK3, FERMT3, LBR, LAMA3, HOXA11, TERF1, FANCA, RPS14, OSTM1, DAXX, RARA, IRF1, AP3B1, MMAB, NFS1, RPL27, CFHR3, ETNK1, PPOX, HRAS, GLRX5, FXN, S100A9, GNAS, BTK, HSPA9, FMO3, SMAD4, PKLR, FADD, STEAP3, STAT3, G6PD, KIT, CYBRD1, CARD11, PFKFB4, PPARA, EZH2, GPRC5A, HIF1A, SMC1A, LIG4, GFI1, RPL5, SH2B3, CDIN1, ALDOA, TET2, STN1, RIT1, BCL11B, RECQL4, ZSWIM4, ATRX, CLCN7, PIGT, B2M, HBA2, TF, MEFV, C3, NT5C3A, FBXL5, RFXANK, PLEKHM1, GCLC, HMBS, CIITA, FIP1L1, NFKBIA, CDAN1, HBG2, SF3B1, WIPF1, CEBPA, PTPN11, PFKFB1, ITGA2B, EED, SLC4A1, HBB, ORAI1, DNAH2, IREB2, JAK1, RFX5, RPL36, NBEAL2, ADAMTS13, ERCC4, PDGFRB, UBE2T, FLI1, NME1, ATR, ADPGK, HFE, HAMP, MYH9, RAD21, U2AF2, ISCU, SRP72, BRCA2, DIS3, DIDO1, RPS8, CASP10, RPS17, KLF1, G6PC3, PUS1, HK1, TERT, EPOR, STAT5A, CFI, SLC25A28, RAC2, FBXW7, PCBP1, SRSF2, IKZF1, IKBKG, ELANE, MYBL2, TERF2, LPIN2, MECOM, YARS2, MYC, GP1BA, UNC13D, ALS2, HBG1, SLC25A37, FANCM, FTMT, ZRSR2, UMODL1, ADA, PKM, RPL11, SUZ12, FECH, IL2RA, DST, TCIRG1, EPB41, PGK1, SETBP1, DCLRE1C, MMAA, HEPH, MVK, ANKRD26, EXOC6, TBXAS1, IDH1, STON1, TNFSF11, DCAF7, CYB5R3, RPL9, CSF3R, WAS, MAP3K4, BRAF, WRAP53, CD81, SH2D1A, THPO, MASTL, BCOR, SLC46A1, KRAS, ACTN1, USP42, CDH23, ATP5IF1, AK2, FANCB, COQ2, CXCR4, RAG1, MRE11, FANCE, ASXL1, NHEJ1, NR3C1, PHF6, SMC3, PRKCD, RPL7, PRPF40B, CYB5R2, CYB5B, ACO1, CD40, PFKP, RPL18A, TFRC, CFHR1, GSS, CFH, USB1, GP9, AMN, RPL31, NF1, ALDOC, CREBBP, LUC7L2, BRCC3, RPL13, GATA1, HSCB, TMPRSS6, RPL26, RPS10, HAX1, JAK2, SLC22A17, AK3, CTCF, SCARA5, KIF23, PDGFRA, RAD51C, FANCG, PIGA, VWF, VPS45, PRF1, FANCF, ARSA, SLX4, RPL35A, TUBB1, ICOS, TBPL1, SMARCAL1, FLVCR2, CD19, AK4, BRIP1, U2AF1, ALAD, HBA1, KMT2A, CYB5R1, EGLN1, HAO1, ZFP36L2, NRAS, NCOR2, NEO1, CA2, RPS7, NLRP1, KANSL1, ENO1, PFKM, RUNX1, DAPK1, TERF2IP, GBA1, RPL15, RTEL1, MPL, BCORL1, RPL23A, DNMT3A, HJV, VPS13B, CTC1, HIF3A, DKC1, SOX2, COX4I2, CASP8, BRCA1, FTL, PIEZO1, TRNT1, RPL35, RPS26, SF3A1, ACVR2A, MLH1, CBLB, CD79A, FANCD2, CFB, TPI1, SLC40A1, SPTA1, CSMD1, DHFR, TCN2, ESCO2, HOXA6, RPL19, AEBP2, ARNT, BRINP3, HPX, ANK1, THBD, NHP2, STAG2, IDH2, CYB5A, TPP1, BLM, NBN, MMACHC, MSH2, CD36, RB1, AK1, SPTB, GSR, AK5, DCLRE1B, LYST, GAR1, PCCA, RPS27A, ISCA2, PALB2, HPS6, RPS29, RPL14
Column: 41467_2024_50066_MOESM4_ESM.xlsx-Table_1-Gene_symbols

Paper: PMC11227506
